Paper: PMC10944494
Source: Rummagene, which extracts columns of genes from supplementary tables. Genes are given as human symbols even where the study used another organism, and not in the table's order.

Column: 41467_2024_46589_MOESM9_ESM.xlsx-fHFD-annotation
Genes (26): APP, CDH5, CHDH, ERBB2, ESAM, F11R, FN1, HCRT, IGF1, KIT, L1CAM, MAG, MPZ, NAMPT, NCAM1, OCLN, PECAM1, PMCH, PSAP, PTN, PTPRM, RNASE2, SEMA3B, SEMA3F, THBS1, VEGFA

Column: 41467_2024_46589_MOESM9_ESM.xlsx-mHFD-annotation
Genes (29): AGRN, APP, CD46, CDH5, CHDH, ERBB2, ESAM, F11R, FN1, HCRT, IGF1, KIT, L1CAM, MAG, MIF, MPZ, NAMPT, NCAM1, OCLN, PECAM1, PSAP, PTN, PTPRC, PTPRM, RNASE2, SEMA3B, SEMA3F, THBS1, VEGFA

Column: 41467_2024_46589_MOESM9_ESM.xlsx-fLFD-annotation
Genes (21): APP, CDH5, CHDH, ERBB2, ESAM, F11R, FN1, HCRT, IGF1, KIT, L1CAM, MAG, MPZ, NCAM1, PECAM1, PSAP, PTN, RNASE2, SEMA3B, SEMA3F, THBS1

Column: 41467_2024_46589_MOESM9_ESM.xlsx-mLFD-annotation
Genes (28): APP, CDH5, CHDH, ERBB2, ESAM, F11R, FN1, HCRT, IGF1, KIT, L1CAM, MAG, MPZ, NAMPT, NCAM1, NPY, OCLN, PECAM1, PMCH, PSAP, PTN, PTPRC, PTPRM, RNASE2, SEMA3B, SEMA3F, THBS1, VEGFA
